Paper: PMC9554357 (part 3 of 4)
Gene lists read by software from the paper's tables and supplementary files (Rummagene). Names were converted to human gene symbols, whatever the organism studied; row order is not kept.

Column: Table1.xls-GSE96851-id
Caption: Click here for additional data file
Genes (2140): A1BG, A1CF, AADAC, AADAT, AASS, ABAT, ABCA5, ABCA6, ABCA8, ABCB10, ABCB4, ABCC1, ABCC10, ABCC2, ABCC5, ABCC9, ABCG2, ABCG5, ABCG8, ABHD15, ABHD6, ABRACL, ACAA2, ACACB, ACADL, ACADM, ACADS, ACADSB, ACAT1, ACAT2, ACMSD, ACOT12, ACOT13, ACOT4, ACOT9, ACOX1, ACOX2, ACP4, ACP5, ACSL1, ACSL4, ACSM2A, ACSM2B, ACSM3, ACSM5, ACSS2, ACSS3, ACTB, ACTR3C, ACTRT3, ACVR1C, ADA, ADA2, ADAM28, ADAMDEC1, ADAMTS12, ADAMTS17, ADAMTS2, ADAMTSL3, ADAP2, ADCY1, ADCY7, ADD3, ADGRA3, ADGRE1, ADGRE2, ADGRG6, ADGRG7, ADH1A, ADH1B, ADH1C, ADH4, ADH6, ADHFE1, ADI1, ADIPOR2, ADK, ADM, ADORA3, ADPRS, ADRA1A, ADRA2A, ADRB2, AEBP1, AFM, AGBL2, AGL, AGMAT, AGPAT2, AGPAT4, AGT, AGXT, AGXT2, AHSG, AIF1, AIFM1, AIG1, AIM2, AKAP1, AKAP12, AKR1B1, AKR1B10, AKR1C4, AKR1D1, ALAD, ALAS1, ALB, ALDH1L1, ALDH2, ALDH3A1, ALDH4A1, ALDH5A1, ALDH6A1, ALDH7A1, ALDH8A1, ALDOA, ALDOB, ALDOC, ALKAL2, ALOX5AP, ALPK2, ALS2, AMBP, AMDHD1, AMIGO2, AMPD3, ANG, ANGPTL3, ANGPTL8, ANKRD35, ANKRD36, ANKRD36B, ANKRD46, ANKRD55, ANKS1A, ANLN, ANO1, ANO3, ANO5, ANP32B, ANXA10, ANXA11, ANXA13, ANXA2, ANXA3, ANXA4, ANXA5, AOAH, AOC1, AOPEP, AOX1, AP1M2, AP1S2, AP2S1, APCS, APH1B, APMAP, APOA1, APOA2, APOA5, APOB, APOBEC3B, APOBEC3G, APOC1, APOC2, APOC3, APOE, APOF, APOH, APOM, APOOL, AQP1, AQP11, AQP9, AR, AREG, ARG1, ARHGAP18, ARHGAP25, ARHGAP30, ARHGAP4, ARHGAP9, ARHGDIB, ARHGEF10L, ARHGEF18, ARHGEF26, ARHGEF3, ARHGEF6, ARK2C, ARL4C, ARL6IP5, ARMCX1, ARNT2, ARPC1B, ARPC2, ARPC3, ARRDC2, ARSL, AS3MT, ASAP1, ASCL1, ASGR1, ASGR2, ASL, ASPG, ASPHD2, ASPM, ASS1, ATF5, ATF7IP2, ATG16L2, ATL1, ATP2B2, ATP5ME, ATP6V1E1, ATP7B, ATPAF1, ATRAID, ATRN, AUH, AURKA, AVPR1A, AZGP1, B2M, B3GAT1, BAAT, BACE2, BASP1, BBOX1, BBS12, BCAP31, BCAT1, BCHE, BCKDHB, BCL11B, BCL2A1, BCO2, BDH1, BEX1, BEX2, BEX4, BGN, BHMT, BHMT2, BICC1, BIN2, BKGD, BLM, BLNK, BLOC1S2, BLVRA, BMF, BMP2, BNIP3, BNIP3L, BPHL, BTK, BTN3A2, BUB1B, C11orf96, C12orf75, C16orf54, C19orf33, C1QA, C1QB, C1QC, C1R, C1RL, C1S, C1orf115, C1orf116, C1orf162, C1orf198, C1orf226, C1orf54, C2, C2CD2, C2orf72, C3, C3AR1, C3orf52, C4BPA, C4BPB, C5, C5AR1, C6, C7, C8A, C8B, C8G, C8orf82, C9, CA2, CA5A, CABYR, CALHM6, CAMK2N1, CAP1, CAPG, CAPN2, CAPN7, CAPNS1, CARD6, CASP1, CAT, CAV1, CAVIN3, CBLB, CBR3, CBS, CCDC102B, CCDC146, CCDC3, CCDC80, CCDC9B, CCL16, CCL18, CCL19, CCL2, CCL20, CCL23, CCL4, CCL5, CCL8, CCN1, CCN2, CCN4, CCNA2, CCNB1, CCND2, CCR1, CCR10, CCR2, CCR5, CCR7, CCRL2, CCT6B, CD163, CD163L1, CD180, CD2, CD226, CD24, CD247, CD27, CD300A, CD300LF, CD33, CD36, CD38, CD3D, CD3G, CD44, CD48, CD52, CD53, CD55, CD59, CD5L, CD63, CD69, CD72, CD74, CD86, CD8A, CD93, CD96, CDA, CDC14B, CDC20, CDC37L1, CDC42EP5, CDC7, CDCA7L, CDH5, CDHR5, CDK1, CDK2AP1, CDKN1A, CDKN3, CDO1, CDR2L, CEACAM6, CEBPA, CEBPG, CECR2, CELF2, CENPE, CENPF, CENPK, CENPM, CENPU, CENPV, CENPW, CEP55, CERS2, CERS4, CES2, CES5A, CETP, CFB, CFD, CFH, CFHR2, CFHR3, CFHR4, CFHR5, CFI, CFL2, CFP, CFTR, CGN, CHDH, CHI3L1, CHN2, CHPT1, CHST11, CHST15, CHST4, CHSY1, CHTF18, CIDEB, CIDEC, CILP, CISH, CKAP2, CKLF, CKS2, CLDN10, CLDN12, CLDN14, CLDN2, CLEC10A, CLEC11A, CLEC2B, CLGN, CLIC1, CLIC2, CLIC6, CLIP4, CLMN, CLRN3, CLSTN1, CLTRN, CLU, CLYBL, CMKLR1, CMTM7, CMTM8, CMYA5, CNDP1, CNGA1, CNRIP1, CNTN3, COBLL1, COL10A1, COL15A1, COL16A1, COL1A1, COL1A2, COL3A1, COL4A1, COL4A2, COL5A1, COL5A2, COL6A2, COL6A3, COLEC10, COLEC11, COMP, COQ10A, CORO1A, COTL1, COX7A1, COXFA4L3, CP, CPB2, CPEB3, CPN1, CPN2, CPNE2, CPNE5, CPS1, CPVL, CR1, CRADD, CRAT, CRIP1, CRLS1, CRP, CRTAM, CRYAB, CRYZ, CSF1R, CSF2RB, CSNK1E, CSRP1, CST7, CTBP2, CTBS, CTH, CTHRC1, CTNNA3, CTPS1, CTSA, CTSB, CTSC, CTSD, CTSE, CTSH, CTSK, CTSS, CUX2, CXCL1, CXCL12, CXCL14, CXCL16, CXCL2, CXCL5, CXCL6, CXCL8, CXCL9, CXCR2, CXCR4, CXCR6, CXorf65, CYB5A, CYBA, CYP1A1, CYP1A2, CYP1B1, CYP26A1, CYP27A1, CYP2A6, CYP2A7, CYP2B6, CYP2C18, CYP2C19, CYP2C8, CYP2C9, CYP2E1, CYP2J2, CYP39A1, CYP3A4, CYP3A43, CYP3A5, CYP3A7-CYP3A51P, CYP4A11, CYP4F11, CYP4F12, CYP4F2, CYP4F3, CYP4V2, CYP7A1, CYP7B1, CYP8B1, CYRIA, CYSLTR1, CYTIP, DAO, DBN1, DBT, DCAF11, DCDC2, DCK, DCN, DCPS, DCXR, DDC, DDX39A, DECR2, DEF6, DEFA4, DEFB1, DENND1C, DEPDC1B, DEPDC7, DGAT2, DHCR24, DHCR7, DHODH, DHRS13, DHRS2, DHRS9, DHTKD1, DIO1, DIRAS3, DLGAP5, DMBT1, DMGDH, DMKN, DMXL2, DNAJB9, DNAJC12, DNAJC19, DNAJC5B, DOCK10, DOCK11, DOCK2, DOCK8, DOK2, DOK3, DORIP1, DPEP2, DPP4, DPYS, DPYSL2, DRAM2, DSG1, DTL, DTX1, DTX4, DUSP10, DUSP4, DUSP5, DYNLL1, DYNLT1, DYNLT2B, DYNLT5, DYSF, DZIP1, E2F3, E2F8, EBI3, EBP, EBPL, ECHDC2, ECHDC3, ECHS1, ECI1, ECI2, ECM1, ECM2, EEIG2, EFEMP1, EFEMP2, EFHD1, EFNA1, EFNB2, EHF, EHHADH, EID3, EIF3D, EIF3G, EIF3L, ELF4, ELFN1, ELOVL2, ELOVL6, ELOVL7, EMILIN1, EMP2, EMP3, ENDOD1, ENPEP, ENPP1, ENPP5, ENTPD1, ENTPD5, EOGT, EOMES, EPB41L2, EPB41L3, EPB41L4B, EPB41L5, EPCAM, EPHX1, EPHX2, EPS8L3, EPSTI1, ERLIN1, ERO1B, ERRFI1, ESRP1, ETFDH, ETFRF1, ETNK2, ETNPPL, ETS2, EVA1A, EVA1C, EVI2A, EVI2B, EXPH5, EZH2, F10, F11, F12, F13A1, F13B, F2, F3, F5, F7, F9, FAAH, FAAH2, FABP1, FABP3, FABP4, FABP5, FAM110C, FAM184A, FAM20A, FAM3B, FAM50A, FAM8A1, FAM9B, FANCC, FANCG, FANCI, FAP, FAT1, FAU, FAXDC2, FBLIM1, FBLN2, FBLN5, FBN1, FBP1, FBXO17, FCER1G, FCGBP, FCGR2A, FCGR2B, FCGR3B, FCGRT, FCN1, FCN3, FCRL5, FDX1, FERMT3, FETUB, FGA, FGB, FGD3, FGG, FGGY, FGL1, FGL2, FGR, FHL2, FIG4, FITM1, FJX1, FKBP11, FKBP1B, FLNA, FMNL2, FMO3, FMO4, FMO5, FMOD, FNBP1, FNDC1, FNIP2, FOLR2, FOXA1, FOXA3, FOXF1, FOXM1, FOXQ1, FPR1, FPR3, FRK, FRY, FST, FSTL1, FSTL3, FTCD, FTH1, FUT4, FXYD1, FXYD2, FXYD5, FYB1, FYB2, FZD5, G6PC1, G6PD, GABRP, GADD45G, GALNT7, GAMT, GAREM1, GAS2, GAS2L3, GAS6, GASK1A, GATM, GBA3, GBE1, GBP5, GC, GCAT, GCDH, GCGR, GCH1, GCHFR, GCKR, GCLC, GCNT3, GEM, GFPT2, GFRA1, GGCX, GGH, GGT5, GGTA1, GHR, GIMAP1, GIMAP2, GIMAP4, GIMAP6, GIMAP7, GINS1, GIPC2, GJA1, GJA4, GJB1, GJB2, GK, GLA, GLDC, GLIPR1, GLIPR2, GLIS2, GLMP, GLS2, GLT1D1, GLUD1, GLUD2, GLUL, GLYAT, GLYCTK, GMFG, GMNN, GNA15, GNB4, GNE, GNLY, GNMT, GNPDA1, GNPNAT1, GOLM1, GOLT1A, GOT1, GPAM, GPHN, GPLD1, GPN3, GPNMB, GPR137B, GPR146, GPR160, GPR171, GPR18, GPR183, GPR34, GPR37, GPR65, GPR88, GPRIN3, GPT2, GPX1, GPX3, GPX7, GPX8, GRAMD1B, GRAMD1C, GRB14, GREM2, GRHL1, GRHPR, GRK3, GRN, GRPEL1, GRTP1, GSDMB, GSDME, GSTA1, GSTP1, GSTT2, GSTZ1, GTF3C6, GUCY1A2, GYG1, GYG2, GYS2, GZMA, GZMB, GZMH, GZMK, H1-0, H2AZ1, HAAO, HABP2, HACL1, HADH, HAGH, HAL, HAMP, HAO1, HAO2, HAPLN4, HAVCR2, HBB, HBD, HCK, HCLS1, HCST, HEG1, HELLS, HENMT1, HEPH, HEY2, HGD, HGF, HGFAC, HHEX, HHIP, HIBADH, HIBCH, HIF1A, HIGD1A, HJV, HK1, HK3, HLA-A, HLA-B, HLA-C, HLA-DMA, HLA-DMB, HLA-DPA1, HLA-DPB1, HLA-DQA1, HLA-DRA, HLA-E, HLA-F, HLA-G, HLF, HMCN1, HMGCL, HMGCR, HMGCS1, HMGCS2, HMGN2, HMGN4, HMMR, HMOX1, HOGA1, HOMER2, HOOK1, HP, HPD, HPGD, HPGDS, HPN, HPR, HPSE, HPX, HRG, HS3ST2, HS3ST3B1, HSBP1L1, HSD11B1, HSD17B2, HSD17B3, HSD17B6, HSPA2, HSPB1, HTR2B, HTRA4, HYAL1, IAPP, ICAM2, ID3, IDO2, IER3, IER5, IFI16, IFI27, IFITM1, IGF1, IGFALS, IGFBP1, IGFBP2, IGFBP3, IGFBP6, IGFBP7, IGK, IGLL5, IGSF6, IGSF9, IL10RA, IL13RA1, IL17RB, IL18, IL18RAP, IL1RAP, IL21R, IL2RA, IL2RB, IL2RG, IL32, IL33R, IL7R, IMPA1, IMPDH2, INAVA, INHBA, INHBC, INHBE, INMT, INPP5D, INSIG1, INSIG2, INTS6L, IP6K3, IPCEF1, IQGAP1, IRAG2, IRAK3, IRS2, ISG20, ISM1, ISOC1, ITCH, ITGA2, ITGA3, ITGA4, ITGAE, ITGAL, ITGAM, ITGAV, ITGB2, ITGBL1, ITIH1, ITIH2, ITIH3, ITIH4, ITK, ITLN1, ITM2A, ITM2C, IVD, IYD, JADE3, JAML, JCHAIN, JPT1, KANK4, KARS1, KAT2B, KBTBD11, KBTBD7, KCNA3, KCND3, KCNJ2, KCNK6, KCNN2, KCNT2, KCTD10, KCTD12, KDSR, KHK, KIAA1958, KIF11, KIF14, KIF20A, KIF21B, KIF23, KIF4A, KLB, KLF15, KLF5, KLHDC2, KLHL15, KLHL6, KLKB1, KLRB1, KLRF1, KMO, KNG1, KNTC1, KPNA2, KRT18, KRT19, KRT23, KRT6B, KRT7, KRT8, LACTB2, LAIR1, LAMA2, LAMB1, LAMB3, LAMC1, LAMC2, LAMP5, LAMTOR4, LAPTM5, LARP1B, LASP1, LAX1, LBH, LBP, LCAT, LCK, LCMT1, LCN2, LCP1, LCP2, LDHB, LDHD, LDOC1, LEAP2, LECT2, LEPR, LGALS1, LGALS2, LGALS3, LGALS3BP, LGALS4, LGALS9, LGMN, LGR4, LGSN, LHFPL2, LIF, LILRA2, LILRA3, LILRB1, LILRB2, LILRB5, LIMA1, LIN7C, LIPA, LIPC, LIPG, LMAN1, LNX1, LNX2, LOC728392, LOXL1, LPA, LPAR2, LPCAT1, LPCAT3, LPGAT1, LPIN2, LRG1, LRP6, LRRC1, LRRC2, LRRC31, LRRC32, LSM7, LSP1, LSS, LST1, LTBP2, LUM, LXN, LY75, LY86, LY96, LYN, LYPD1, LYPD6B, LYRM7, LYZ, M6PR, MACO1, MACROH2A1, MAFB, MAGT1, MAMDC4, MAN1A1, MAN2B1, MANBA, MAOA, MAP1B, MAP2K1, MAP3K8, MAP4K1, MAP7, MAPK13, MAPRE1, MARCKS, MARCKSL1, MARCO, MASP2, MAT1A, MATCAP2, MATR3, MBL2, MBNL3, MCAM, MCC, MCEE, MCEMP1, MCM2, MCM5, MCM6, MCOLN1, MCUB, ME1, MED15, MEGF9, MELK, MELTF, METRNL, MFAP4, MFSD1, MFSD2A, MGP, MGST1, MIA2, MIA3, MICAL1, MICALL1, MICB, MICU3, MINPP1, MIS18BP1, MKI67, MLIP, MLKL, MLLT11, MLLT3, MLXIPL, MMAA, MMAB, MMACHC, MMD, MME, MMP1, MMP10, MMP7, MMUT, MNDA, MOCOS, MOCS2, MOGAT1, MOGAT2, MOXD1, MPC1, MPC2, MPDZ, MPEG1, MPP1, MPPED1, MPST, MPV17, MRAS, MRC1, MRC2, MROH2A, MRPS21, MS4A1, MS4A14, MS4A4A, MS4A6A, MS4A6E, MS4A7, MSMO1, MST1, MT1F, MT1G, MT1H, MT1M, MT1X, MTCH2, MTCL1, MTFR1, MTHFD1, MTHFD2, MTHFD2L, MTMR4, MTTP, MTUS1, MX2, MXI1, MXRA5, MXRA8, MYH10, MYL12B, MYL6B, MYO10, MYO1B, MYO1F, MYO1G, MYO5A, MYOF, MYOM1, MYOM2, MYRIP, MZB1, N4BP2, NABP1, NADK2, NAGK, NAGS, NAIP, NAMPT, NAP1L1, NAP1L3, NAT1, NAT2, NBDY, NCAPD2, NCAPG, NCEH1, NCF1, NCF2, NCF4, NCK2, NCKAP1L, NCOR2, NDC80, NDN, NECTIN3, NEDD4, NEFH, NEURL1B, NEURL2, NEURL3, NEXN, NFE2L3, NFIL3, NFKBIE, NIBAN1, NICOL1, NID2, NINJ1, NIPSNAP2, NIT2, NKG7, NLRC3, NLRC4, NLRC5, NME5, NNMT, NNT, NOP10, NOSTRIN, NPC2, NPL, NQO1, NR0B2, NR1H4, NR1I2, NR1I3, NR3C2, NR4A2, NR5A2, NRBF2, NRTN, NSUN6, NT5E, NUDT1, NUDT13, NUDT6, NUDT7, NUF2, NUSAP1, NXN, NXPE3, OAZ1, OCLN, OGDHL, OGFRL1, OLFM4, OLFML1, OLFML2B, OLFML3, OPLAH, ORC6, ORM1, ORMDL3, OSBPL3, OSBPL6, OSCAR, OTC, P2RX5, P2RY1, P2RY12, P2RY13, P2RY8, P3H4, PABPC3, PAFAH1B3, PAG1, PAIP2B, PALLD, PALM2AKAP2, PALM3, PAM, PAMR1, PAN2, PANK1, PAPLN, PAPSS1, PAPSS2, PAQR5, PAQR8, PAQR9, PARVG, PBK, PBLD, PC, PCBD1, PCDH17, PCED1B, PCK1, PCK2, PCLAF, PCNA, PCOLCE2, PCSK5, PCSK6, PCSK9, PCTP, PCYOX1, PCYOX1L, PDE11A, PDE3B, PDGFA, PDGFRB, PDK4, PDLIM1, PDP1, PDSS2, PDZK1IP1, PEBP1, PECAM1, PEG3, PEMT, PEX11A, PEX13, PFDN5, PFKFB1, PFKFB3, PFKM, PFKP, PGCKA1, PGLYRP2, PGM1, PGRMC1, PHF19, PHYH, PID1, PIGV, PIK3C2G, PIK3CG, PILRA, PIM2, PIPOX, PIWIL4, PKIB, PKLR, PKM, PKP2, PLA1A, PLA2G12B, PLA2G4A, PLA2G7, PLAC8, PLAGL1, PLAT, PLBD1, PLD3, PLEK, PLEKHA6, PLEKHB2, PLEKHO1, PLEKHO2, PLG, PLGLB2, PLIN3, PLP2, PLPP2, PLPP4, PLS1, PLS3, PLSCR4, PLTP, PLXDC2, PMAIP1, PMEPA1, PNMA1, PNMA8A, PNOC, PNPLA3, PNPLA4, PODXL, PON1, PON3, POR, POU2AF3, PPARA, PPARGC1A, PPBP, PPM1E, PPM1M, PPP1R14A, PPP1R16A, PPP1R16B, PPP1R18, PPP1R1A, PPP1R3B, PPP1R3C, PPP2R1B, PPT1, PRAG1, PRAM1, PRAP1, PRC1, PRDM1, PREX1, PRF1, PRG4, PRKAB2, PRKX, PROC, PROCR, PRODH2, PROM1, PROSER2, PROX1, PROZ, PRR11, PRR18, PRRG4, PRSS23, PRSS35, PRTFDC1, PRXL2B, PSAP, PSAT1, PSMB10, PSMB9, PTGDS, PTGER2, PTMA, PTP4A1, PTPN22, PTPN3, PTPN6, PTPRC, PTPRF, PTS, PTTG1, PUS10, PVRIG, PXDC1, PXDN, PXMP2, PYCARD, PYHIN1, PZP, QDPR, QPCT, QPRT, QSOX1, RAB15, RAB17, RAB25, RAB31, RAB33A, RAB33B, RAB42, RAC2, RACGAP1, RAD51AP1, RALA, RAPGEF4, RAPH1, RARRES1, RARRES2, RASEF, RASGRP1, RASSF2, RASSF4, RBKS, RBP1, RBP4, RBP5, RBP7, RCAN3, RCC2, RCL1, RCN3, RCSD1, RDH10, RDH16, REEP6, RELN, REPS2, RETREG1, RETSAT, RFXANK, RGL1, RGN, RGS1, RGS10, RGS18, RGS19, RGS2, RGS4, RHBDF2, RHNO1, RHOBTB1, RHOG, RHOH, RHOQ, RHOU, RHPN2, RIDA, RMDN2, RMND5A, RNASE1, RNASE2, RNASE4, RNASE6, RNASEH2A, RNASET2, RND1, RNF128, RNF135, RNF166, ROBO1, ROMO1, RORC, RPL11, RPL12, RPL19, RPL22L1, RPL29, RPL35, RPL36, RPL8, RPS19, RPS25, RPS3, RPS5, RPS6KA1, RRAS, RRM2, RSPH1, RSPO3, RTL8C, RTP3, RUBCNL, RUNDC3B, RUNX3, S100A11, S100A12, S100A4, S100A6, S100A8, S100A9, S100P, SACS, SALL1, SAMD9L, SAMHD1, SAMSN1, SAR1B, SASH3, SAT1, SC5D, SCAND3, SCD, SCG5, SCML1, SCN1B, SCP2, SCRN1, SDC2, SDC3, SDS, SEC14L1, SEC14L2, SEC24B, SECTM1, SEL1L3, SELE, SELENOI, SELENOM, SELENOW, SELL, SELPLG, SEMA4D, SEPHS2, SEPSECS, SERINC5, SERPINA1, SERPINA10, SERPINA3, SERPINA4, SERPINA5, SERPINA6, SERPINA7, SERPINC1, SERPIND1, SERPINE2, SERPINF1, SERPINF2, SERPING1, SERPINH1, SF3B5, SFN, SFXN1, SFXN3, SGK2, SGO2, SGPP1, SGPP2, SGSH, SH3BGRL, SH3BGRL2, SH3BGRL3, SH3BP5, SH3RF3, SHBG, SHCBP1, SHF, SHFL, SHROOM1, SHROOM2, SIDT1, SIGLEC1, SIGLEC10, SIGLEC11, SIGLEC9, SIM1, SINHCAF, SIRPB2, SLA, SLAMF7, SLAMF8, SLC10A1, SLC12A2, SLC13A5, SLC15A2, SLC15A3, SLC16A1, SLC16A10, SLC16A2, SLC16A6, SLC17A1, SLC17A2, SLC18B1, SLC19A2, SLC19A3, SLC1A1, SLC1A2, SLC22A1, SLC22A15, SLC22A25, SLC22A3, SLC22A7, SLC22A9, SLC25A10, SLC25A13, SLC25A15, SLC25A18, SLC25A25, SLC25A36, SLC25A47, SLC25A6, SLC26A11, SLC26A2, SLC27A2, SLC27A5, SLC28A1, SLC28A3, SLC2A10, SLC2A2, SLC2A6, SLC30A1, SLC30A10, SLC31A1, SLC35A3, SLC35D1, SLC35F2, SLC37A2, SLC37A4, SLC38A1, SLC38A3, SLC38A4, SLC38A6, SLC39A10, SLC39A14, SLC39A5, SLC40A1, SLC41A2, SLC43A1, SLC44A2, SLC44A3, SLC45A4, SLC47A1, SLC51A, SLC5A6, SLC67A2, SLC6A1, SLC6A12, SLC6A16, SLC75A1, SLC7A11, SLC7A2, SLC7A6, SLC7A7, SLC7A9, SLC9B2, SLCO1B1, SLCO1B3, SLCO4C1, SLFN11, SLFN12, SLIT2, SLITRK3, SLPI, SMAD1, SMAP2, SMIM14, SMIM19, SMIM3, SMLR1, SMN1, SMOC1, SMS, SNRPD2, SNTB1, SNX6, SOCS2, SOCS6, SOD2, SORBS2, SORCS2, SORD, SORL1, SOWAHA, SOWAHC, SOX4, SOX9, SPA17, SPAG4, SPARC, SPATS2, SPC25, SPDYE2, SPINT2, SPP1, SPP2, SPPL2A, SPRYD4, SRD5A1, SRD5A2, SREBF1, SRGAP2C, SRGN, SRM, SRP14, SRPX, SRPX2, SS18L1, SSTR1, SSUH2, ST3GAL6, ST6GAL1, ST6GAL2, ST8SIA4, STARD3NL, STARD4, STARD5, STBD1, STEAP1, STEAP3, STIL, STING1, STK10, STK39, STK4, STRADB, SUCLG2, SUGCT, SULT1E1, SULT2A1, SUOX, SUSD1, SUSD2, SWAP70, SYBU, SYK, SYPL2, SYT13, SYT17, SYTL1, SYTL2, SYTL3, TACC3, TADA1, TAGLN, TANGO2, TAP1, TASL, TAT, TBC1D10C, TBC1D8B, TBCB, TBX15, TBXAS1, TCAIM, TCEA3, TCEAL3, TCEAL9, TCF19, TCF4, TCHH, TCIRG1, TCN2, TDO2, TDRD6, TDRD9, TENM1, TENM2, TENT5C, TESC, TESK2, TF, TFEC, TFPI, TFR2, TGDS, TGFB1I1, TGFBI, THBD, THBS1, THBS2, THEMIS, THEMIS2, THNSL1, THRB, THRSP, THY1, TIGD2, TIGIT, TIMD4, TIMM23B, TIMP1, TIMP2, TIPE2, TKFC, TLCD4, TLR1, TLR4, TLR5, TLR8, TM4SF5, TM6SF2, TM7SF2, TMC4, TMC6, TMC8, TMCC3, TMCO6, TMED6, TMEM106C, TMEM131L, TMEM147, TMEM14A, TMEM150C, TMEM170B, TMEM176A, TMEM176B, TMEM184B, TMEM192, TMEM200A, TMEM220, TMEM243, TMEM254, TMEM268, TMEM41B, TMEM45A, TMEM51, TMEM53, TMEM54, TMEM71, TMOD1, TMPRSS3, TMSB10, TMSB4X, TNC, TNFAIP2, TNFAIP8, TNFRSF11B, TNFRSF17, TNFRSF1B, TNFRSF21, TNFSF13B, TNFSF14, TNFSF15, TOB1, TOM1L1, TOP2A, TOP6BL, TP53I3, TPD52L1, TPM1, TPM4, TPP1, TPST1, TPX2, TRAF3IP3, TRAF5, TRAPPC1, TRAPPC5, TRIM16, TRIM22, TRIM38, TRIM55, TRIM59, TRIP13, TRMT11, TRNP1, TRPM8, TSFM, TSLP, TSPAN12, TSPAN14, TSPAN15, TSPAN4, TSPAN6, TSPAN8, TSPO, TTC36, TTC39C, TTC6, TTK, TTLL1, TTPA, TTPAL, TTR, TUBA1A, TUBA1B, TUBA1C, TUBB2B, TUBB6, TVP23B, TXNIP, TYMS, TYROBP, UAP1, UBA52, UBASH3A, UBASH3B, UBE2C, UBE2Q2, UBE2QL1, UBE2T, UBL3, UBLCP1, UCP2, UGCG, UGP2, UGT2B15, UGT2B28, UGT2B4, UGT3A1, UHRF1, UPB1, UPP1, USH1C, USP30, UXS1, VASP, VAT1, VAV1, VCAM1, VCAN, VEGFA, VGLL3, VGLL4, VIM, VMO1, VNN1, VOPP1, VPS37B, VRK1, VSIG10L, VSIG4, VSIR, VSNL1, VTCN1, VWA8, VXN, WASF3, WDR54, WDR72, WFDC1, WIPF1, WNT2, WWC3, XDH, XPNPEP2, YWHAB, ZAP70, ZBTB4, ZC2HC1C, ZC3H12D, ZDHHC9, ZEB2, ZFAND1, ZFP3, ZG16, ZG16B, ZGPAT, ZNF101, ZNF266, ZNF267, ZNF320, ZNF385B, ZNF431, ZNF439, ZNF468, ZNF532, ZNF580, ZNF684, ZNF813, ZNF83, ZNF880, ZNRF3, ZRANB1, ZSCAN31, ZWINT, ZYG11A, ZYX

Column: Table1.xls-GSE120652-id
Caption: Click here for additional data file
Genes (301): A1BG, ABCB11, ABCC6, ACADSB, ACKR2, ACSM3, ACTA2, ACTR2, ADAM9, ADAMTS2, ADAMTSL3, ADGRA3, ADRA1A, AIG1, AKR1B10, AKR1D1, ALAS1, ALDH1L1, ALDH2, ALDH4A1, ALDH6A1, ALDH7A1, AMDHD1, ANLN, ANTXR1, APOF, AQP9, ARHGDIB, ARPC2, ASAH1, ASGR1, ATP6V1B2, AZGP1, BCO2, BIRC5, BRCA2, BUB1, C1RL, C2, C3AR1, C6, C8B, CAPG, CCDC88A, CCNB1, CCNB2, CD14, CD36, CD52, CD68, CDC6, CDHR5, CDO1, CEBPD, CENPE, CENPF, CES3, CFHR1, CFHR3, CFHR4, CHEK1, CHI3L1, CKAP2, CKS2, CLDN12, CLEC4M, CLSPN, COBLL1, COL1A1, COL1A2, COL3A1, COL4A1, COL4A2, COL5A2, COL6A1, COL6A3, COMMD8, CPEB3, CPN1, CRYAB, CSTB, CTH, CTSB, CXCL6, CYP1A2, CYP2A13, CYP2A6, CYP2B6, CYP3A4, CYP3A5, CYP3A7, CYP4F2, CYP4F3, DAB2, DDIT4, DHCR24, DHODH, DMGDH, DNASE1L3, DUSP16, ECHDC2, ECT2, ELFN1, ENAH, F12, FANCI, FAP, FPR3, FSTL1, FTCD, FTH1, FURIN, FXYD1, FXYD5, GADD45G, GBA3, GCKR, GHR, GLS, GLT1D1, GLYATL1, GNE, GNMT, GPHN, GPNMB, GPR146, GPR34, GPX8, H2AC6, H3C11, H4C3, H4C4, H4C8, HAAO, HAO2, HGFAC, HJURP, HMGCL, HPX, HSD17B13, HSPA2, IGF1, IGFBP1, IGFBP2, IL6R, INS, IRF6, ITGAV, KAT2B, KHK, KIF4A, KITLG, LAMA2, LAMB1, LARP1B, LDHB, LGALS1, LOXL2, LPA, LPAR6, LPIN2, LRIG1, LUM, LXN, LY6E, LYZ, MAOB, MARCKS, MARVELD1, MASP1, MASP2, MCUB, MKI67, MLXIPL, MMAB, MMP7, MNDA, MPP1, MS4A14, MS4A4A, MS4A6A, MSMO1, MST1, MT1M, MYBL2, MYOF, NCAPG, NID2, NOP10, NPC2, NR1D1, NR5A2, NSUN6, NUSAP1, OAF, ORMDL3, PAIP2B, PC, PCCA, PCLAF, PCYOX1, PEMT, PFKFB1, PGLYRP2, PHGDH, PHYH, PKM, PLA1A, PLA2G2A, PLA2G7, PLGLB2, PLK1, PLPP3, PLXDC2, PNPLA3, PPARGC1A, PPP1R1A, PRC1, PROC, PRR11, PTCH2, PTPN3, PTTG1, PXDC1, PXMP2, QDPR, RACGAP1, RAD51AP1, RAD51C, RDH16, RND1, RNF125, RORA, RPL5, RPS10, RPS2, RPS20, RPS24, RPS26, RPS6, RTL8C, SC5D, SCP2, SDC4, SDS, SERPINA5, SERPING1, SFN, SHBG, SKA3, SLAMF8, SLC12A2, SLC13A5, SLC17A2, SLC19A3, SLC1A1, SLC1A2, SLC22A1, SLC22A10, SLC22A3, SLC27A5, SLC6A1, SLC6A12, SLC7A2, SLC9B2, SMC4, SNRPN, SNTB1, SNX6, SOCS2, SORL1, SPARC, SPATA6L, SPATS2L, SPDL1, SPP1, STMN1, TAGLN2, TENM1, TFR2, TGFBI, THRSP, TIMP2, TKT, TMEM220, TMEM25, TMSB10, TMSB4X, TOP2A, TPM2, TRAM2, TTC36, TUBA1B, TUBG1, UACA, UBE2S, UBE2T, VIM, VPS26A, XDH, ZEB2
